Paper: PMC12559364
Source: Rummagene, which extracts columns of genes from supplementary tables. Genes are given as human symbols even where the study used another organism, and not in the table's order.

Column: 41419_2025_8079_MOESM3_ESM.pdf-15-Unnamed_0
Genes (65): SELENOP MSX1 S100P TROAP ISLR2 FXYD2 ALDH2 LAMC3 C2 CABYR NR4A3 DGKK BTC LYZ CRIP1 SCG3 GPR150 RXFP1 MEP1A F8A1 KCNH4 EEF1A2 DNAJB13 DCDC2 KRT20 SLC44A4 PRR4 LGALS4 SLURP1 APOE USH1G QPRT GPX2 APOL3 USH1C SYNPO2 NWD1 STX19 ZNF138 C22orf15 RGS21 TESC SOD3 CHGA PIANP MUC13 PRIM2 IGF1 GABRP IGFBP2 PDGFRA HCFC1R1 ADAMTS8 PRG2 STK32C SERPINA1 C16orf46 NDUFS5 TMEM175 PTCHD4 CCDC152 HYAL1 HBB LTC4S SEMA6A

Column: 41419_2025_8079_MOESM3_ESM.pdf-15-Unnamed_4
Genes (28): BTC ZNF138 NDUFS5 LGALS4 NWD1 SERPINA1 RXFP1 APOE MUC13 SOD3 STK32C USH1C USH1G PRIM2 SLC17A9 CHGA IGF1 ALDH2 LYZ CCDC152 HBB PRG2 MEP1A CRIP1 STX19 HYAL1 TROAP MSX1

Column: 41419_2025_8079_MOESM3_ESM.pdf-24-Unnamed_0
Genes (7): PAXIP1 DCBLD1 AGR2 NDRG1 AP4S1 AHR BLM

Column: 41419_2025_8079_MOESM3_ESM.pdf-25-VIM
Genes (9): PYCR2 SELENOK RCE1 TUBB8 SIMC1 PDAP1 TSTD1 TMEM40 S100A8
